Paper: PMC12069885
Source: Rummagene, which extracts columns of genes from supplementary tables. Genes are given as human symbols even where the study used another organism, and not in the table's order.

Column: mmc3.xlsx-Fig_1C-Unnamed_0; mmc4.xlsx-Fig_1E-Unnamed_0
Genes (7): EDN1 FGF7 SPARCL1 SRGN HGF PLTP TCN2
